Source: Rummagene, which extracts columns of genes from supplementary tables. Genes are given as human symbols even where the study used another organism, and not in the table's order.

Genes (42): ALCAM, CADM1, CADM3, CCL19, CCL2, CCL23, CCL4, CCL5, CCL7, CCL8, CCR1, CCR2, CCR3, CCR5, CCRL2, CD44, CKLF, CMKLR1, CX3CL1, CXCL10, CXCL11, CXCL13, CXCL16, CXCL2, CXCL3, CXCL8, CXCL9, CXCR3, CXCR4, CXCR6, ICAM1, ICAM3, ITGB1, ITGB2, JAM2, JAM3, MCAM, PECAM1, SDK1, SDK2, VCAM1, XCL1
Column: 41598_2020_Article_74391.nxml--Gene_transcript
Caption: localization in LA. Numerous chemokine receptor–ligand pairs were expressed in SLE synovium, including CCR5–CCL4/5/8, CCR**1**  Chemokine receptor–ligand pairs and adhesion molecules associated with LADE LFCCCL19CCR2CCL2CCL7CCL8CCR5CCL4CCL5CCR1CCL23CCR3CCRL2CKLFCMKLR1CXCL2CXCL3CXCL8CXCR3CXCL9CXCL10CXCL11CXCR4CXCL13CXCR6CXCL16CX3CL1XCL1ALCAMVCAM1CD44ITGB1ITGB2ICAM1ICAM3PECAM1SDK1SDK2CADM1CADM3JAM2JAM3MCAM

Genes (746): A2M, ACKR2, ACTL6A, ADAM10, ADCYAP1, ADIPOQ, ADORA3, AGT, AGTR2, AHI1, AHR, AIF1, AIMP1, AKIRIN2, AKT1, ALDH1A2, ALOX15, AMBN, ANGPT2, APBB1, APCS, APH1A, APOA2, APOE, APP, ARHGAP21, ARHGEF25, ARID3B, ARNT2, ATF3, ATF4, ATF6, ATG16L1, ATM, ATP2A1, ATP2B2, ATP7B, ATP8A2, ATR, B2M, BAX, BCAR3, BCL2L1, BCL2L11, BCL3, BCL6, BDNF, BID, BIRC5, BMI1, BMPER, BRAF, BRCA1, BRD2, BRD4, BRMS1, BTK, BTNL2, BUD23, C3, C3AR1, C5, CALCA, CAMP, CASZ1, CAT, CBL, CCL5, CCN1, CCN2, CCND1, CCNK, CCR2, CCR5, CD14, CD2, CD24, CD247, CD274, CD28, CD38, CD40, CD40LG, CD44, CD82, CDC73, CDK6, CDKN2A, CEACAM1, CEBPB, CGAS, CHRNA3, CHUK, CIDEC, CIITA, CITED2, CLDN7, CLOCK, CLU, CNOT7, CNTF, COL18A1, COMMD1, COPS5, CPXM1, CR1L, CREB3L2, CREBBP, CSF1, CSF2, CSF3, CST5, CTBP1, CTLA4, CTNNB1, CTSG, CTSZ, CXCL12, CXCL2, CXCL3, CXCL8, CXCR1, CYP2J2, DAG1, DCN, DDB2, DDIT3, DDR1, DEK, DEPTOR, DKK1, DKK3, DLK1, DLL4, DLX3, DNAJB6, DNASE2, DNMT1, DNMT3A, DNMT3B, DOCK8, DSP, DUSP1, E2F1, E4F1, EBF1, EBI3, ECSIT, EDN1, EDN3, EGF, EGFR, EGR3, EHF, EIF2AK2, EIF2AK3, EIF3E, EIF4E, ELAVL1, ELF4, ENG, EP300, EPAS1, EPO, ERBB2, ERBB3, ERBB4, ERG, ERN1, ERN2, ESR1, ESRP1, ESRRA, ETS1, ETS2, EZH2, F2, FADD, FAS, FBXO2, FBXO42, FCGR2B, FDFT1, FFAR3, FGF2, FGFR1, FLI1, FLT1, FLT3LG, FMO3, FN1, FOS, FOXC2, FOXF1, FOXF2, FOXL2, FOXM1, FOXO1, FOXO3, FOXO4, FRS2, FZD8, FZD9, G6PC3, GABPA, GADD45GIP1, GAPDH, GAST, GATA1, GDF2, GFI1, GFI1B, GGA1, GGA3, GJA1, GLI1, GLRX, GMNN, GNA12, GNAI3, GNAS, GNRH1, GPI, GPS2, GSK3B, HAS2, HDAC2, HDAC4, HEY1, HGF, HIC1, HIF1A, HK2, HLX, HMGA1, HMGB1, HNF4A, HNRNPA1, HNRNPA2B1, HNRNPK, HOXA10, HOXA3, HOXA9, HOXD3, HRAS, HRG, HSD11B1, HSF1, HSF2, HSP90AA1, HSP90B1, HSPA5, HSPA9, HTT, ID2, ID3, IFI16, IFIH1, IFNA10, IFNA14, IFNA16, IFNA17, IFNA2, IFNA21, IFNA4, IFNA5, IFNA6, IFNA7, IFNA8, IFNAR1, IFNAR2, IFNB1, IFNE, IFNG, IFNGR1, IFNK, IFNL1, IFNL2, IFNL3, IFNL4, IFNW1, IGF1, IGF1R, IGF2, IGF2BP1, IGF2R, IGFBP2, IHH, IKBKB, IKBKG, IL10, IL10RA, IL12A, IL12B, IL13, IL15, IL15RA, IL17A, IL17D, IL18, IL1A, IL1B, IL1RN, IL2, IL21, IL22, IL24, IL27, IL2RB, IL2RG, IL3, IL32, IL4, IL5, IL7, ILK, INHA, INHBA, INSIG2, INSR, IRAK1, IRAK4, IRF1, IRF2, IRF3, IRF4, IRF5, IRF7, IRF8, IRF9, ISG15, ITGAL, ITGAV, ITGB3, ITGB4, ITK, JAG1, JAG2, JAK1, JAK2, JAK3, JARID2, JUNB, KAT6A, KDM5B, KEAP1, KHDRBS1, KIT, KITLG, KLF2, KLF3, KLF5, KLHL21, KMT2A, KMT2D, KRAS, KRIT1, KRT17, LAMA5, LAMP2, LGALS1, LHCGR, LITAF, LMNA, LNX2, LONP1, LOX, LPIN1, LRP2, LTBP1, LY96, MAML1, MAP2K1, MAP2K3, MAP2K4, MAP2K6, MAP2K7, MAP3K14, MAP3K5, MAP3K8, MAP4K4, MAPK1, MAPK10, MAPK12, MAPK14, MAPK7, MAPKAP1, MAPT, MAVS, MAX, MBTPS1, MDM2, MDM4, MED28, MELK, MIB1, MIF, MITF, MKNK1, MMP14, MMP2, MMP3, MMP8, MRTFA, MSC, MSGN1, MSTN, MSX1, MTA1, MTDH, MTOR, MUC1, MVP, MXD1, MXI1, MYBL2, MYC, MYCBP2, MYCN, MYD88, MYOC, MYT1, NACC1, NBEAL2, NCAM1, NCSTN, NDRG1, NEUROD1, NEUROG1, NFATC2, NFE2L2, NFKB1, NFKBIA, NFYA, NFYB, NFYC, NKX2-3, NLRC5, NLRP12, NLRP3, NME1, NOD2, NONO, NOTCH1, NOTCH3, NOTCH4, NPC2, NPPA, NPR1, NQO1, NR1I3, NR2F2, NR3C1, NR3C2, NR4A3, NR5A2, NREP, NRF1, NRG1, NRP1, NSD2, NTF4, NUMB, NUP107, NUPR1, OGA, OGG1, ORAI1, ORMDL3, OSCAR, OSM, OSMR, OTUD7B, PAEP, PAF1, PARP1, PARP9, PAX3, PAX9, PDGFC, PDLIM2, PF4, PGR, PHF1, PHLPP1, PIK3CA, PIK3R1, PIK3R2, PITX2, PIWIL2, PKD1, PKM, PLA2R1, PLAA, PLAAT4, PLAU, PLCL1, PLCL2, PLG, PLK2, PLK4, PML, PNN, POU2AF1, POU2F2, PPBP, PPIF, PPM1D, PPP2CA, PPP2R5C, PRDM1, PRKACA, PRKCA, PRKCD, PRKN, PRL, PRNP, PROC, PROCR, PSEN1, PSEN2, PSENEN, PSMB10, PSMB8, PSMB9, PSMD10, PTEN, PTGER4, PTGS2, PTH, PTK2, PTK2B, PTPN6, PTPRJ, PURA, PYCARD, QKI, RAB1B, RAD21, RAF1, RALBP1, RAP1B, RARA, RARB, RASGRF1, RASSF5, RASSF8, RB1, RBFOX2, RBL2, RBM5, RECK, REL, RELA, RELB, RELN, RET, RFX5, RFXAP, RGS1, RHEB, RHO, RHOA, RICTOR, RIGI, RIPK2, RNASE1, RNASE2, RND3, RNF216, RPS6KA4, RPS6KA5, RPS6KB1, RPS6KB2, RTKN, RUNX1, RUNX3, RUVBL1, S100A4, S100A8, S1PR3, SAFB, SAFB2, SAMSN1, SASH1, SATB1, SCAP, SEL1L, SELP, SELPLG, SEMA7A, SENP6, SERPINA1, SERPINF1, SF1, SGCB, SGCD, SH3KBP1, SIM1, SIRT1, SIRT6, SKP2, SLC25A4, SLC29A1, SLC2A4, SLC6A2, SMAD3, SMAD4, SMAD7, SMARCA2, SMARCA4, SMARCB1, SMC3, SNCA, SOCS1, SOD1, SOX1, SOX11, SOX3, SOX4, SP1, SP3, SPDEF, SPHK1, SPI1, SPTLC2, SQSTM1, SRA1, SRC, SREBF2, SSB, STAR, STAT1, STAT2, STAT3, STAT4, STAT6, STING1, SUMO2, SUMO3, SYK, SYVN1, TAB1, TAL1, TANK, TBK1, TBX21, TCF12, TCF7L1, TCF7L2, TEAD1, TERF2IP, TERT, TF, TFEB, TFF3, TGFB1, TGFB2, TGFB3, TGFBR1, TGFBR2, TGM2, THOC5, THRA, THRAP3, TICAM1, TLR2, TLR3, TLR4, TLR5, TLR7, TLR8, TLR9, TMBIM6, TMPO, TNF, TNFRSF11A, TNFRSF17, TNFRSF1A, TNFRSF1B, TNFRSF6B, TNFRSF8, TNFSF10, TNFSF11, TNFSF12, TNFSF13B, TNFSF14, TNFSF15, TNK1, TNNI3, TOB1, TP53, TP63, TP73, TRADD, TRAF2, TRAP1, TREM1, TREM2, TREX1, TRIM24, TRPC1, TRPC4AP, TRPM2, TSC1, TSC2, TSLP, TWIST1, TYROBP, UBA1, UBE2I, UCHL1, USP18, USP9X, UXT, VAV1, VCAN, VCP, VEGFA, VGLL3, VHL, VIP, VIPAS39, VIPR1, WFS1, WNT11, WNT3A, WNT5B, WT1, WWTR1, XBP1, YWHAZ, YY1, ZBTB16, ZBTB33, ZBTB7B, ZNF100, ZNF217, ZNF254, ZNF429, ZNF43, ZNF431, ZNF528, ZNF665, ZNF708, ZNF85
Column: 41598_2020_74391_MOESM1_ESM.xlsx-Supplementary_Data_4-Data_S4_IPA-predicted_upstream_regulators_from_SLE_vs_OA_DEGs
Caption: of genes significantly up- and downregulated in LA can be found in Supplementary Data **S1**  Supplementary information 1

Genes (615): A2M, ABCC1, ACKR2, ACOX1, ACVR1C, ADCYAP1, ADIPOQ, ADORA2A, AGT, AGTR2, AKT1, ANGPT2, ANLN, ANXA7, APH1A, APOA1, APOE, APP, AREG, ARHGAP21, ARNT, ARNT2, ATF2, ATF3, ATF4, ATF6, ATM, B2M, B4GALNT1, BACH2, BAG1, BAK1, BAX, BCL2, BCL2L1, BCL3, BCL6, BDNF, BGN, BID, BIRC3, BMP2, BMP6, BMP7, BNIP3L, BRCA1, BRD2, BRD4, BTK, BTNL2, BTRC, C3, C3AR1, C5, CALCA, CAMP, CASP8, CAT, CAV1, CBL, CBX7, CCL11, CCL2, CCL3, CCL5, CCN1, CCN2, CCND1, CCR2, CD14, CD2, CD24, CD28, CD36, CD38, CD40, CD40LG, CD44, CD5, CD70, CD86, CDH1, CDH11, CDKN1A, CDKN2A, CEACAM1, CEBPA, CEBPB, CFLAR, CGAS, CHUK, CIITA, CLDN7, CNOT7, COL18A1, COMMD1, CREB1, CREBBP, CREM, CRP, CSF1, CSF1R, CSF2, CSF3, CSNK2A1, CST5, CTLA4, CTNNB1, CTSB, CXCL12, CXCL8, CXCR4, CYP1B1, CYP2J2, DACH1, DCN, DDIT3, DEPTOR, DICER1, DNMT3A, DOCK8, DTX1, DUSP1, E2F1, E2F3, EBF1, EBI3, ECSIT, EDN1, EGF, EGFR, EGLN1, EGR1, EIF2AK2, EIF2AK3, EIF3E, EIF4E, ELAVL1, ELF3, ENG, EP300, EPO, ERBB2, ERBB3, ERG, ERN1, ESR1, ESR2, ETS1, ETS2, ETV4, EZH2, F2, F2R, F2RL1, F3, FADD, FAS, FBXO32, FCER1G, FCGR2B, FFAR3, FGF1, FGF2, FGF7, FGFR2, FLI1, FLT1, FLT3LG, FN1, FOS, FOXL2, FOXO1, FOXO3, FOXO4, FOXP3, GAB2, GAPDH, GAST, GATA1, GATA2, GATA3, GFI1, GJA1, GLI1, GMNN, GNA12, GPER1, GPI, GPS2, GRP, GSK3B, HBEGF, HDAC1, HDAC2, HGF, HIF1A, HIPK2, HLX, HMGB1, HMOX1, HNF1A, HNF4A, HOXA3, HOXA9, HOXC6, HRAS, HRG, HSD11B1, HSF1, HSP90B1, HTT, ICAM1, ID2, ID3, IFI16, IFIH1, IFNA10, IFNA14, IFNA16, IFNA17, IFNA2, IFNA21, IFNA4, IFNA5, IFNA6, IFNA7, IFNA8, IFNAR1, IFNAR2, IFNB1, IFNE, IFNG, IFNGR1, IFNK, IFNL1, IFNL2, IFNL4, IFNW1, IGF1, IGF1R, IGF2, IGF2R, IGFBP2, IGFBP3, IKBKB, IKBKE, IKBKG, IKZF1, IKZF3, IL10, IL10RA, IL11, IL12A, IL12B, IL13, IL15, IL17A, IL17C, IL17F, IL17RA, IL18, IL1A, IL1B, IL1RN, IL2, IL21, IL22, IL24, IL27, IL3, IL32, IL4, IL5, IL6, IL6R, IL7, ILK, INHA, INHBA, INPP5D, INSIG1, INSR, IPMK, IRAK4, IRF1, IRF2, IRF3, IRF4, IRF5, IRF7, IRF8, IRF9, IRS1, ISG15, ITGA5, ITGB1, ITGB2, ITK, JAK1, JAK2, JAK3, JUN, KDM1A, KDM5B, KHDRBS1, KITLG, KL, KLF3, KLF4, KLF5, KLF6, KNG1, KRAS, LCN2, LEPR, LGALS1, LGALS3, LIF, LIN28A, LIPE, LPL, LTBR, LYN, MAP2K1, MAP2K3, MAP2K4, MAP2K6, MAP3K14, MAP3K7, MAP3K8, MAP4K4, MAPK1, MAPK14, MAPK3, MAPK7, MAPK8, MAPK9, MAPKAPK2, MAPT, MAVS, MAX, MDM2, MDM4, MET, MIF, MITF, MKNK1, MMP1, MMP2, MMP3, MMP9, MOG, MRTFA, MSC, MTDH, MTOR, MUC1, MVP, MYB, MYC, MYCBP2, MYCN, MYD88, NANOG, NCAM1, NCSTN, NDRG1, NF1, NFATC1, NFATC2, NFE2L2, NFKB1, NFKB2, NFKBIA, NFKBIB, NGF, NKX2-3, NLRC5, NLRP12, NLRP3, NOD2, NODAL, NOS2, NOS3, NOTCH1, NQO1, NR3C1, NR3C2, NR4A2, NR4A3, NRG1, NUMB, NUPR1, OGA, OGT, OLR1, OSCAR, OSM, OSMR, PAEP, PAF1, PARP1, PARP9, PAX5, PAX7, PDX1, PF4, PGF, PGR, PIK3CA, PIK3R1, PIM1, PIN1, PKD1, PKM, PLA2G10, PLA2R1, PLAU, PLAUR, PLG, PLK2, PLK4, PML, POU2AF1, POU2F2, POU5F1, PPARG, PPARGC1A, PPIF, PPP1R1B, PPP2CA, PPP2R5C, PPRC1, PRDM1, PRKCA, PRKCB, PRKCD, PRKCE, PRKCQ, PRKCZ, PRL, PRNP, PROC, PSEN1, PSEN2, PSMD10, PTEN, PTGER4, PTGS2, PTH, PTHLH, PTK2B, PTPN6, PTPRC, PTPRJ, RAC1, RAF1, RARA, RARB, RASSF1, RB1, RBM5, REL, RELA, RELB, REST, RET, RHO, RHOA, RHOB, RICTOR, RIGI, RIPK1, RIPK2, RNASE2, RNF2, ROCK2, RPSA, RTN4, RUNX1, RUNX3, RUVBL1, S100A8, S100A9, SAFB, SAFB2, SAMSN1, SASH1, SATB1, SCD, SELP, SELPLG, SERPINF1, SET, SHC1, SIM1, SIRT1, SLPI, SMAD2, SMAD3, SMAD4, SMAD7, SMARCA4, SMARCB1, SNAI1, SNCA, SOAT1, SOCS1, SOCS3, SOX1, SOX11, SOX3, SOX4, SP1, SP3, SPDEF, SPHK1, SPI1, SPIB, SPRY2, SRC, SREBF1, ST8SIA1, STAT1, STAT2, STAT3, STAT4, STAT5A, STAT5B, STAT6, STING1, STK11, SUMO3, SYK, SYVN1, TAB1, TAL1, TBK1, TBX21, TCF3, TCF7L2, TFAP2A, TFAP4, TFEB, TGFA, TGFB1, TGFB2, TGFB3, TGFBR2, TGM2, THRB, TICAM1, TICAM2, TIMP1, TIRAP, TLR1, TLR2, TLR3, TLR4, TLR5, TLR7, TLR9, TNC, TNF, TNFAIP2, TNFAIP3, TNFRSF11A, TNFRSF13B, TNFRSF17, TNFRSF1A, TNFRSF8, TNFRSF9, TNFSF10, TNFSF11, TNFSF12, TNFSF13, TNFSF13B, TNFSF15, TNK1, TOB1, TP53, TP63, TP73, TRADD, TRAF2, TRAF3, TRAF6, TREM1, TREM2, TRIM24, TSC2, TSC22D3, TSLP, TWIST1, TXN, TYROBP, UBE2I, USP18, UXT, VCAN, VEGFA, VHL, VIP, VIPR1, WNT3A, WNT5A, WT1, WWTR1, XBP1, XDH, YY1, ZAP70, ZBTB16, ZBTB7B
Column: 41598_2020_74391_MOESM1_ESM.xlsx-Supplementary_Data_6-Data_S6_IPA-predicted_upstream_regulators_from_LA-associated_WGCNA_modules
Caption: of genes significantly up- and downregulated in LA can be found in Supplementary Data **S1**  Supplementary information 1

Genes (1436): AAK1, AASDH, ABCA1, ABCB10, ABCG1, ABHD12, ABHD13, ABHD2, ABI1, ABI3BP, ABRAXAS1, ABRAXAS2, ACAP2, ACBD5, ACOT7, ACOX1, ACP2, ACSL5, ACSM5, ACTR2, ADAM10, ADAM28, ADAMTS5, ADAMTSL4, ADD1, ADD3, ADNP, ADNP2, ADPGK, AGA, AGAP4, AGFG1, AGO3, AGPAT3, AGPAT5, AGPS, AHR, AIMP1, AK9, AKAP13, AKAP8L, AKIRIN1, AKTIP, ALOX5, AMPD3, ANAPC10, ANAPC5, ANGPT1, ANKRD12, ANKRD36B, ANKRD44, ANKS1A, ANP32A, ANP32E, ANXA4, AOAH, AP1AR, AP1G1, AP1S2, AP2A1, APH1A, APH1B, API5, APOBEC3C, APOBEC3G, APOOL, APPL1, ARAP1, ARF6, ARFGEF2, ARFIP1, ARGLU1, ARHGAP1, ARHGAP24, ARHGAP25, ARHGAP5, ARHGAP9, ARHGDIB, ARHGEF7, ARID2, ARID4A, ARID4B, ARIH1, ARL11, ARL6IP1, ARL6IP5, ARL6IP6, ARL8B, ARNT, ARPC4, ARPC5, ARPP19, ARRB2, ASAP1, ASB7, ASCC1, ASPH, ATF1, ATF7, ATG12, ATG16L2, ATG3, ATG5, ATG7, ATP11A, ATP2B1, ATP5F1C, ATP6V1A, ATP6V1C1, ATP6V1H, ATP7A, ATXN1L, ATXN7, AUH, B2M, B3GNT2, BACH1, BAG4, BAG5, BATF2, BBIP1, BBS4, BBX, BCAP29, BCAT1, BCL10, BCL2L1, BCL2L13, BCLAF1, BDP1, BECN1, BET1L, BICD1, BICD2, BICRAL, BID, BIN2, BIRC3, BMP2K, BPTF, BRD10, BRD3, BROX, BST2, BTC, BTF3L4, BTN2A2, C11orf58, C12orf76, C16orf54, C1GALT1, C1QA, C1QC, C1S, C21orf91, C3AR1, C3orf38, C5orf22, C6orf62, CAB39, CAB39L, CACUL1, CALHM6, CALM1, CALR, CALU, CAMK1D, CAMKK2, CAMSAP1, CANX, CAPRIN1, CAPZA2, CARD16, CARMIL1, CASP1, CASP8, CAST, CBFB, CBL, CBLB, CC2D2A, CCAR1, CCDC28A, CCDC50, CCDC88A, CCL4, CCND1, CCNDBP1, CCNG2, CCNYL1, CCR1, CD163, CD164, CD200R1, CD2AP, CD300A, CD37, CD4, CD40, CD44, CD46, CD48, CD52, CD53, CD58, CD69, CD74, CD84, CD86, CDC27, CDC40, CDC42, CDC42EP3, CDC42SE2, CDC5L, CDK12, CDKN1B, CDKN2AIP, CDV3, CDYL, CEP20, CEP350, CEP57, CEP68, CEPT1, CERT1, CFL1, CFLAR, CFP, CHD1, CHD2, CHMP5, CHPT1, CHURC1, CIAO2A, CITED2, CLCN3, CLEC12A, CLEC2B, CLEC7A, CLIC2, CLIC4, CLINT1, CLIP1, CLMN, CLN5, CMC1, CMPK2, CMTM6, CNBP, CNEP1R1, CNOT1, CNOT6L, CNOT7, CNTRL, COA6, COCH, COL6A1, COLGALT1, COMT, COPA, COPS8, COQ7, COQ8A, CORO1A, CORO1C, COX15, CPD, CPEB2, CPEB3, CPEB4, CPED1, CPM, CPNE3, CPPED1, CREB1, CREBL2, CREBRF, CRIM1, CRLF3, CRTAM, CSF2RA, CSGALNACT2, CSNK1A1, CSNK2A1, CSPP1, CTNNA1, CTSC, CTSH, CTSO, CTSS, CTSZ, CUL2, CUL4B, CUL7, CWC25, CXCL8, CXCR4, CXorf38, CYB5A, CYB5B, CYB5R3, CYB5R4, CYBA, CYBB, CYBRD1, CYLD, CYP1B1, CYP20A1, CYSLTR1, CYTIP, DAAM1, DAPK1, DAPP1, DAZAP2, DBT, DCAF11, DCAF5, DCAF7, DCP1A, DCTN4, DCUN1D1, DDAH1, DDHD1, DDR2, DDX17, DDX18, DDX24, DDX3X, DDX42, DDX60, DDX60L, DEDD, DEK, DENND11, DENND1B, DENND5A, DENND6B, DENR, DGKH, DHX36, DHX9, DICER1, DIP2B, DIP2C, DISC1, DLC1, DLD, DLG1, DMXL2, DNAJA2, DNAJB14, DNAJB4, DNAJC18, DNAJC3, DNAL1, DNASE1, DOCK2, DOCK5, DOCK8, DPH6, DPM1, DPY19L4, DPY30, DPYD, DR1, DSC2, DST, DUSP10, DYNC1H1, EAPP, EBAG9, ECE1, ECPAS, EFCAB14, EFR3A, EGFR, EGLN1, EGR1, EHD4, EHMT2, EIF1AX, EIF3A, EIF4E, EIF4E3, EIF5, ELAVL4, ELF1, ELL2, ELOA, EMC4, EMILIN2, EMILIN3, EML4, ENSA, ENTPD4, EPB41L2, EPB41L3, EPRS1, EPS15L1, EPSTI1, ERBIN, ERGIC1, ERICH1, ERLEC1, ERLIN1, ESS2, ESYT2, ETV3, ETV5, EVI2A, EVI2B, EWSR1, EXOC4, EXOC5, EXOC7, EZR, F11R, FAABTP, FAM117B, FAM120AOS, FAM204A, FAM76A, FAM78A, FAM91A1, FANCF, FAR1, FAR2, FBXL3, FBXL5, FBXO28, FBXO9, FCGR2B, FCGR2C, FCGR3B, FCHO2, FEM1B, FERRY3, FGD2, FGD3, FGD4, FGD6, FGF10, FGFR1, FGFR1OP2, FGR, FIG4, FKBP15, FKBP1A, FLI1, FMNL2, FMO2, FN1, FNBP1, FNBP4, FNDC3A, FNIP1, FOLR1, FOS, FOXN2, FOXN3, FPGT, FPR3, FRMD4A, FRMD4B, FTL, FXR1, FYB1, FYRD1, FYTTD1, FZD7, G2E3, G3BP1, G3BP2, GALC, GAPVD1, GART, GAS2L3, GAS7, GASK1B, GATAD1, GBP2, GDAP2, GET3, GFM2, GFPT1, GGTA1, GHITM, GIMAP1, GIMAP2, GIMAP6, GIT2, GLG1, GLIPR1, GLRX, GLS, GLUD1, GLUD2, GLUL, GM2A, GMFG, GNA13, GNAI3, GNAQ, GNAS, GNB1, GNB4, GNG12, GNRH1, GNS, GOLGA7, GON4L, GPATCH2L, GPBP1L1, GPR132, GPRIN3, GRB2, GRK2, GRK3, GRK6, GSE1, GSN, GSTO1, GTF2B, GTF2F1, GTF2I, GULP1, H1-0, H2AC25, H2AJ, HACD2, HADHA, HAPSTR1, HAT1, HAVCR2, HBP1, HCST, HDAC5, HDAC8, HERC5, HERC6, HERPUD2, HEXA, HHEX, HIPK1, HIPK2, HLA-B, HLA-C, HLA-DMA, HLA-DMB, HLA-DPA1, HLA-DPB1, HLA-DQB1, HLA-DQB2, HLA-DRA, HLA-E, HLA-G, HM13, HMGB1, HMGN4, HNMT, HNRNPD, HNRNPF, HNRNPH1, HNRNPLL, HNRNPR, HP1BP3, HPS5, HPSE, HSBP1, HSD17B8, HSP90AB1, ICE2, IDE, IDH1, IDS, IFI27, IFI44, IFI44L, IFI6, IFIH1, IFIT1, IFIT2, IFIT3, IFNAR2, IFNGR1, IGF2R, IGFBP5, IGSF6, IKZF1, IL10RA, IL13, IL15, IL16, IL17RA, IL1A, IL1R1, IL6R, IL6ST, ILRUN, IMPA1, ING3, INIP, INO80D, INPP4A, INPP5D, INSR, INTS6, IQGAP1, IQGAP2, IRAG2, IREB2, IRF2, IRF2BP2, IRF8, IRF9, ISCA1, ISCA2, ITCH, ITGA6, ITGAM, ITGB2, ITM2B, ITPK1, ITPKB, ITPR1, ITPRIPL2, JAK1, JAK2, JAZF1, JCHAIN, JKAMP, JMJD1C, KANSL1, KAT6B, KBTBD2, KBTBD4, KCNE3, KCNK5, KCTD12, KDM3A, KDM5A, KHDC4, KIF2A, KIF5B, KLF12, KLF2, KLF3, KLF4, KLHDC3, KLHL24, KLHL28, KLHL5, KLHL6, KLHL7, KMO, KMT2C, KPNA3, KRAS, KRCC1, KYNU, LACTB, LACTB2, LAMA4, LAMP2, LAP3, LAPTM5, LARP4, LARP4B, LCOR, LCP2, LEMD3, LGALS2, LGALS3, LGALS8, LIFR, LILRA1, LILRA2, LILRB4, LIMA1, LIPA, LITAF, LMAN1, LMBRD1, LMBRD2, LNPEP, LPXN, LRATD2, LRCH1, LRIF1, LRRC40, LRRFIP2, LSG1, LST1, LTA4H, LTN1, LY6E, LY96, LYN, LYPLA1, LYST, LZTFL1, M6PR, MACROH2A1, MAF, MAFB, MAGT1, MAML2, MAN1A1, MANEA, MAP2K5, MAP2K6, MAP3K1, MAP3K2, MAP3K20, MAP3K7, MAP4K5, MAPK1, MAPK14, MAPK3, MAPRE1, MARCHF1, MARCHF5, MARCKS, MAT2B, MBD1, MBD2, MBD4, MBD6, MBLAC1, MBNL1, MBNL2, MBP, MCEE, MCOLN3, MDM2, MED1, MED19, MED28, MED30, MED31, MEF2C, MEGF9, MET, METTL14, MFNG, MFSD1, MGA, MGAT4A, MIB1, MICU1, MIER3, MIS18BP1, MLX, MMADHC, MNDA, MOB1A, MORF4L1, MOSPD1, MPC1, MPZL1, MR1, MRPL30, MRPL42, MRPS18A, MRPS18B, MRPS18C, MRPS22, MRPS31, MS4A4A, MS4A6A, MS4A7, MSANTD4, MSL2, MTF2, MTHFD2, MTM1, MTPAP, MTUS2, MVB12B, MX1, MXD1, MXI1, MYCBP2, MYO19, N4BP2L1, NAA50, NADK, NBAS, NBEAL1, NBN, NBR1, NCEH1, NCF2, NCF4, NCK1, NCOA3, NCOA4, NDRG2, NDUFA12, NDUFA7, NDUFB8, NEDD9, NEK1, NEK7, NFE2L2, NFIA, NFKB2, NFX1, NFYA, NFYC, NGDN, NIBAN1, NIPAL3, NKTR, NMI, NMRK1, NMT1, NOL7, NONO, NPC1, NPL, NPTN, NR3C1, NRIP1, NRP2, NSFL1C, NSL1, NSUN3, NSUN4, NT5C3A, NUCKS1, NUDT21, NUDT3, NUMA1, NUP210, NUP58, NXPE3, OAS1, OAS2, OASL, OGDH, OGFRL1, OPTN, ORC3, ORMDL1, OSBP, OSBPL11, OSBPL3, OSBPL8, OSCAR, OSER1, OSGEPL1, OSTF1, OSTM1, OTUD1, OVGP1, P2RX7, PACSIN2, PAFAH1B1, PAG1, PAK1, PAK2, PALB2, PALMD, PALS1, PAPOLA, PARP14, PARP4, PARP9, PARVG, PATL1, PAXBP1, PBRM1, PBXIP1, PCBD2, PCBP2, PCGF5, PCM1, PCMT1, PCMTD1, PCMTD2, PCNP, PCYOX1, PDCD10, PDE4DIP, PDE7A, PDGFC, PDGFD, PDK1, PDK3, PDLIM5, PDP1, PEG3, PEX13, PEX19, PEX3, PFKFB3, PGK1, PGRMC1, PHACTR2, PHAX, PHF11, PHF3, PIAS1, PICALM, PIK3AP1, PIK3C2A, PIK3CB, PIK3CD, PIK3CG, PIK3IP1, PIK3R1, PIK3R4, PILRA, PIN4, PIP4K2A, PKN2, PLAAT4, PLAGL1, PLCB2, PLEC, PLEK, PLEKHB2, PLEKHF2, PLPBP, PLSCR1, PLXDC2, PNISR, PNPLA8, PNPT1, PNRC1, PNRC2, POC5, POGK, POLDIP3, POLK, POLR1D, POT1, PPCDC, PPFIA1, PPFIBP2, PPIG, PPM1A, PPM1K, PPP1CB, PPP1R2, PPP2CB, PPP2R5C, PPP2R5D, PPP3R1, PPP4R3A, PPP4R3B, PPT1, PPTC7, PRAG1, PRB1, PRDX3, PRELID3B, PREX1, PRIM1, PRIM2, PRKAA1, PRKACB, PRKAR1A, PRKCB, PRKCI, PRKD3, PRNP, PRPF40A, PSAP, PSD3, PSEN1, PSENEN, PSMA3, PSMB4, PSMC2, PSME1, PTAFR, PTGER4, PTGR1, PTGR3, PTK2B, PTP4A2, PTPRA, PTPRC, PUS10, PUS7L, PXK, QKI, QSER1, RAB11FIP1, RAB12, RAB14, RAB18, RAB5A, RAB7A, RAB8B, RAB9A, RABGAP1L, RAC1, RAC2, RAD21, RAD23A, RALB, RAP1B, RAP1GDS1, RAP2B, RAP2C, RAPGEF2, RARS2, RASA2, RASSF3, RBBP4, RBCK1, RBFOX2, RBM12B, RBM17, RBM18, RBM22, RBM27, RBM39, RBM43, RBM47, RBM5, RBMS3, RC3H2, RCHY1, RCSD1, RDX, RECQL, REEP5, REL, REPS1, RESF1, RFC3, RFC5, RGS10, RHEB, RHOA, RHOQ, RIC1, RIF1, RIGI, RIOK3, RIPK1, RIPK3, RIT1, RMND5A, RNASE6, RNASET2, RNF114, RNF115, RNF13, RNF130, RNF138, RNF14, RNF144B, RNF170, RNF213, RNF38, RNPC3, ROCK1, RPAIN, RPF1, RPRD1A, RPS6KA3, RPS6KB1, RRAGD, RREB1, RRM1, RSAD2, RSF1, RSRC1, RTN4, RUFY2, RUFY3, S100A9, SAMD9L, SAMHD1, SAMSN1, SAP18, SAP30, SAP30L, SART3, SAT1, SBF2, SBNO1, SCAF11, SCAF8, SCAMP1, SCARB1, SCARB2, SCOC, SCPEP1, SDC3, SDCBP, SDCCAG8, SDE2, SDHAF4, SDHB, SDHD, SEC14L1, SEC22B, SEC23A, SEC23B, SECISBP2L, SEL1L, SELENOK, SELENOT, SELPLG, SEMA3C, SEPTIN11, SEPTIN7, SERBP1, SERINC3, SERP1, SERPINB1, SERPINB9, SESTD1, SET, SETX, SF3B1, SFR1, SFT2D1, SGMS1, SGMS2, SH3BGRL, SIGLEC1, SKIC3, SKIC8, SKP1, SLA, SLAIN2, SLAMF8, SLC11A2, SLC16A6, SLC25A36, SLC25A37, SLC25A40, SLC25A46, SLC29A3, SLC2A13, SLC2A5, SLC35E3, SLC39A6, SLC39A9, SLC49A4, SLC66A3, SLC71A1, SLC7A7, SLC8A1, SLC8B1, SLC9A9, SLCO2B1, SLF1, SLFN5, SLK, SLMAP, SLN, SMAD3, SMAD5, SMARCA2, SMC3, SMDT1, SMIM14, SMIM15, SMURF2, SNAP23, SNAPC3, SNAPIN, SNIP1, SNRK, SNW1, SNX10, SNX11, SNX13, SNX15, SNX2, SNX3, SNX6, SNX9, SOAT1, SOS2, SOX5, SP1, SP100, SP110, SPATA13, SPCS2, SPCS3, SPEN, SPG11, SPI1, SPIN1, SPIRE1, SPPL3, SPTBN1, SQOR, SQSTM1, SREK1, SRGAP2, SRGAP2C, SRGN, SRPK2, SRPRA, SRRM1, SRSF1, SRSF10, SRSF11, SRSF3, SRSF7, SS18, SSH1, ST8SIA4, STAC3, STAG2, STAM2, STARD5, STAT1, STAT5B, STIM2, STIP1, STK10, STK24, STK4, STX11, STXBP2, SUMO1, SUOX, SUPT16H, SUPT4H1, SWAP70, SYK, SYNCRIP, SYNPO2, SYPL1, TAB2, TACC1, TAF1, TAF1B, TAGAP, TANK, TAOK1, TAPBP, TAPBPL, TBC1D12, TBC1D15, TBCC, TBL1XR1, TCERG1, TCF4, TCF7L2, TCN2, TDRD7, TENT2, TET3, TFAM, TFDP2, TFEC, TGFBR2, TGOLN2, TGS1, THEM4, THEMIS2, THUMPD3, TIA1, TIMP3, TIPRL, TLE4, TLR2, TLR3, TLR7, TLR8, TM9SF2, TMBIM4, TMBIM6, TMCC1, TMED2, TMED4, TMED5, TMED8, TMEM106A, TMEM123, TMEM128, TMEM184A, TMEM245, TMEM259, TMEM33, TMEM37, TMEM41B, TMEM50B, TMEM70, TMEM9B, TMX1, TNFAIP3, TNFAIP8, TNFRSF21, TNFSF13, TNFSF13B, TNKS2, TNPO1, TNRC6B, TOB1, TOMM22, TOR1AIP1, TOX4, TPD52, TPP1, TPR, TPRKB, TRAK1, TRAM1, TRAPPC6A, TRIB1, TRIM14, TRIM22, TRIM23, TRIM38, TRMT11, TRPS1, TRPV2, TWF1, TXNIP, U2SURP, UBA6, UBB, UBC, UBE2B, UBE2D1, UBE2D3, UBE2H, UBE2K, UBE2N, UBE2W, UBE3C, UBR2, UBXN11, UBXN4, UBXN6, UBXN7, UCHL5, UCP2, UFL1, UFM1, UGGT2, UHMK1, ULK4, UNC93B1, UQCR10, USO1, USP1, USP16, USP30, USP33, USP4, USP47, USP9X, UTP23, UTRN, UVRAG, VAMP3, VAMP8, VARS1, VEGFA, VIPAS39, VPS13B, VPS26C, VPS29, VPS37A, VPS8, VTA1, VTI1A, VTI1B, WAC, WAPL, WASHC4, WBP11, WDFY2, WDFY3, WDR1, WDR48, WIPF1, WNK1, WSB1, WTAP, WWP1, XAF1, XPO7, XRN1, YBX1, YLPM1, YME1L1, YPEL2, YTHDF3, YWHAE, YWHAZ, YY1, ZBTB20, ZBTB38, ZC3H12D, ZCCHC2, ZDHHC21, ZEB1, ZFAND5, ZFAND6, ZFR, ZFYVE16, ZFYVE21, ZMYND8, ZNF101, ZNF106, ZNF148, ZNF160, ZNF207, ZNF24, ZNF274, ZNF292, ZNF350, ZNF438, ZNF493, ZNF567, ZNF621, ZNF644, ZNF652, ZNF655, ZNF706, ZNF764, ZNF765, ZNF800, ZNF85, ZNF93, ZRANB2, ZSCAN30, ZW10, ZYG11B
Column: 41598_2020_74391_MOESM1_ESM.xlsx-Supplementary_Data_8-Data_S8_Brown_module_gene_list
Caption: of genes significantly up- and downregulated in LA can be found in Supplementary Data **S1**  Supplementary information 1

Paper: PMC7562741 (part 1 of 4)
